Paper: PMC10853285
Gene lists read by software from the paper's tables and supplementary files (Rummagene). Names were converted to human gene symbols, whatever the organism studied; row order is not kept.

Column: 41467_2024_45445_MOESM4_ESM.xlsx-Supplementary_Data_8-Unnamed_1
Genes (994): NAT1, FH, SPDYE3, PDE3B, KCNS2, PDE12, ADGRL3, ROBO1, CD52, CDC37L1, PIGV, ZFAND1, EXTL1, INSYN2A, KNG1, IGFBP7, MRPL36, ST6GALNAC3, PCDH10, TOMM70, PARP16, ZPLD1, ADAMTS19, HDAC4, MTBP, PAICS, BCCIP, FUBP1, SAMD3, SNTB1, NR3C2, GALNT5, ZFP42, CNP, CALCB, TERT, CCNG1, OR6B3, ZZZ3, TAF6, LRRCC1, CNGB3, CACNA2D3, SNX1, PCSK5, FGFBP2, CILP, REV3L, BTBD10, TBR1, BRD7, NXPH2, NKD2, ADAMTS2, RTP2, CYP3A7, CARNMT1, AOAH, SMIM8, NFKBIZ, FNDC9, RUFY1, PPID, TUBE1, ERCC8, OR13C2, GABRB2, RNF19A, ASB18, NDST4, LAMA2, SLC38A9, AGAP1, ADGRG7, USP40, TMEM242, GDA, EXOC3, ZNF454, TNFRSF10A, NOX3, PRPF38B, ATP6V0D2, ANKRD55, TASOR, CNPY4, CLPTM1L, CDKN3, TFG, NMUR2, AKIRIN2, LIN28A, FBXL13, LYRM2, ATP5MF, FABP6, RGS13, PPIB, FNDC7, EEIG2, PPP3R2, EDRF1, ZNF683, ACVR1C, SLC12A7, CASR, CTXN3, MRPL13, ATP10D, TBPL2, DNAJB4, TGFBR2, EXO1, CHMP4C, TPD52, LAP3, GPR137C, CRYGS, PCLAF, CIAO2A, ARPC1B, BNIP3L, RAPGEF2, DRAM2, NRDC, CA1, ABI3BP, IL6ST, ZNF789, FNIP2, HEATR3, RNGTT, XPC, APH1B, ITGB1, DGKG, ZDHHC21, WASHC5, DMRTA2, NUDC, ANTXR1, SMIM19, GKN2, NIT2, PARP15, PDIK1L, ZNF354A, NSMAF, HDAC11, RRAS2, ZNF879, BAIAP2L1, C4orf51, PARP14, PABPC1, C1orf185, CA8, BCHE, HAVCR1, SELENON, SFRP4, PKIA, FBXL5, KLF9, CSNK1G3, RTP1, FAM110C, CFAP206, RCAN1, OR2AE1, DCBLD2, ZCWPW2, POGLUT1, NKX3-1, ACMSD, ZDHHC18, OR13C8, INTS8, LMNB1, STXBP6, STC1, INSC, PSMC6, ZNF365, NKIRAS2, PM20D2, BST1, PPAT, RGS21, GALNT17, AKTIP, FABP12, CEP68, PTCD1, AP5M1, XRCC4, RALA, RGS22, COPS8, CDKN2C, PCNP, RRAGD, CDC50A, SNX16, C11orf58, CSMD2, LRTM1, PENK, ARMC10, TSNARE1, SLC18A1, C6orf163, APPL1, TPPP, ADAM19, TAPT1, PRR21, FILIP1, RNF145, BKGD, NAPEPLD, WDR64, EEF1AKMT2, RFC4, ENTPD4, PAQR7, STARD3NL, SLC10A7, GJB5, FGFBP1, DARS1, AKR1C2, SPG21, CYP3A43, PROM1, MPDZ, SALL1, SPRED2, HSPBAP1, ZNF385C, BUB3, TRAF3IP2, POMK, SLC45A4, PAFAH2, PPP3CC, C9orf40, P3H4, WWP1, OR13F1, MRPS6, GGH, LACTB, SLC10A5, ARGFX, ARL9, PLEKHA7, RPS27L, TRIML2, C10orf90, OR6B2, SLC49A4, EGR2, EXOC1, DDX4, HSPB9, GHDC, SNX31, MAPK1IP1L, ZBTB11, IL17RB, VSIG8, PDAP1, ARID5B, GJB7, ZBTB18, FABP5, SDCCAG8, YIPF7, MATCAP2, SYF2, TNFRSF10B, C16orf78, PLPP1, ZFP2, HCRT, EOMES, DAD1, MTFR1L, FAM194C, PHF20L1, STMN1, CZIB, ZHX1, SLC25A37, NIPAL1, STT3B, POU5F1B, PLEKHG1, RMDN1, TYRP1, OTUD4, WDR37, CLRN3, CEPT1, CHD7, AZI2, ELOVL7, ACP1, SPTSSB, PSKH2, UBLCP1, ZSWIM6, ADARB2, CORIN, ZBBX, CYLC2, KCTD9, PDCD6, HMGB4, CA13, REM2, C1QTNF7, ALDH7A1, CER1, NDUFAF6, ATG14, THEMIS, ZKSCAN1, STAT3, SPMIP3, STMN2, SERPINI2, TMEM200A, COX7A2, ARL4C, GRIK3, POU6F2, ZNF655, RAB1A, POLR2B, FREM1, MMAA, ADCY7, TRIM4, ZBTB2, PRMT9, ILDR1, ZNF608, AHRR, CNIH1, DNAJC7, RTKN2, GABRA6, IQSEC1, SRSF12, C1D, PLEKHG4B, C10orf88, OR13C5, DCAF4L2, TOX3, KLHL11, KTN1, NRP1, PELI2, INSL6, TRIP13, COL22A1, MSH4, CCNH, MRPS28, KHDC3L, C1orf94, AKR1C3, EXOC5, KCNE2, ZNF354B, MACO1, KAT2A, TPRG1, COPS9, STPG1, PDCD10, BRD9, ATG7, ADRA1B, TTC1, NDUFAF2, DGKD, RBL2, RALYL, CLIC6, F13B, ARHGAP10, RNF11, HCLS1, UGT1A1, CNKSR1, NEFM, LSM3, HERC1, STAT5B, SMC2, ZBED8, C8orf76, ADAMDEC1, EDNRA, ACTR2, STK3, NR0B2, TRAPPC12, LOXL2, ST6GALNAC5, CHCHD7, MYC, RGS2, FOXB2, IKZF5, DCDC2C, R3HCC1, ESRP1, C14orf93, JMJD1C, CYTIP, PKP4, EIPR1, HOOK3, TOX, ZFAND5, GCH1, ADRA1A, CADM2, ZNF609, KCNT2, PFKP, DNAJB11, CFAP418, GABRG2, SDHA, AUNIP, GPC1, TMEM45A, TMEM43, RHOBTB2, GRIN3A, TMEM260, RFPL4B, ADAM7, SLC9A3, FETUB, ALLC, ACKR3, MMP21, EIF1, TTC39A, FBN2, ZDHHC11B, ABHD4, OR6S1, CCN6, TMEM40, KPNA7, RBIS, CA3, ZDHHC14, ASB14, COMMD8, CHDH, STAT5A, ERO1A, ASB1, MTFMT, SPMIP10, GNRH1, NFXL1, ETV5, OPN3, VAV3, IRX4, SLC27A6, AKT3, KBTBD13, AUTS2, NDUFB4, C1QTNF2, GPX8, VPS41, TXNDC12, SACK1A, KCNH4, PLEKHF2, SERPINI1, SLC30A2, PDGFC, AASDH, FBXO48, MKI67, NDUFA10, UPP2, LPCAT1, FAM24A, TLCD5, KIAA0408, HEY1, GAST, TRPM6, CA12, ORC3, EPS15, IFT54, CAVIN1, GLRX2, CDCA2, HENMT1, ARHGEF3, GNPDA2, RARS2, ANKRD6, GABRB1, B3GALT2, ACADM, MYT1L, CLRN2, CD274, NSMCE2, SLC6A18, SLC60A2, NOVA1, CXCR4, ACVR1, SLC15A2, GOLGB1, RAB5C, BPNT2, MTERF3, TRIP4, SENP6, APLF, DHDDS, CSTA, KPNA1, SEC22A, HTR1E, ADSS2, LDB2, OR13C9, DCLK2, RGS1, KDM4D, PLEKHO2, CTBP2, SLU7, IFI44L, TRPM8, PDCD1LG2, RAB8B, PRMT5, ZNF704, CDH24, TSEN2, SLC5A9, ZKSCAN5, GPATCH3, CMC1, POLQ, OAZ2, RPL39L, CLVS1, MIER3, YAE1, CC2D2A, AMOTL1, TRRAP, KCNA2, LRP10, SLC20A2, ARID1B, MIX23, NMRK1, SLC8A1, RORB, ADAM28, GZMK, C21orf140, DAPL1, CYP3A5, FRG1, NME8, NTNG1, DTX3L, PDCD7, ZNF423, SMIM15, TRIM63, IYD, HOPX, SMLR1, DENND3, UBAP1L, CNEP1R1, DAPK2, GEMIN5, RNF170, ERMN, CFHR5, CCDC174, ARID1A, GOLIM4, SNTG2, SPATA12, HTRA1, SPMAP2L, CATSPER4, CWC15, ANLN, SLITRK3, SLC4A10, ETFDH, ZBTB10, GUF1, WDR49, NOA1, FILIP1L, MKRN2, EPDR1, OR6J1, ACLY, IFI44, PTGDR, PRSS12, CD38, ASAP1, TMEM130, CFH, CD86, IRX5, ANXA1, RPS6KA1, OTOS, CCNJL, CPEB2, FAM162A, DRC11, MED28, CCDC148, RBPMS2, ERC2, MMP16, CGA, IQCB1, CHRNB3, THSD7B, SPINK2, WDHD1, UCHL5, EEF1A1, ATP5MF-PTCD1, HMX2, BMP10, TBCCD1, FOXI2, CEP85, SLC17A5, CYLD, TMC1, TEX36, TXNDC16, CAND2, TBC1D31, TRA2B, OXA1L, ZNF3, CA2, OR13D1, FBXO34, CYP3A4, HRG, ST6GAL1, FANK1, PEBP4, LMTK2, PCDH9, GPR141, MTCL3, COX7B2, CBR3, ECHDC1, MKRN2OS, SOCS4, NAT2, RBM23, SH3YL1, TIMD4, COPB1, MYO6, INHBA, SPMIP2, TFB1M, NT5E, NR2C2, ABHD17B, GABRA1, ZC2HC1A, ALDH1A1, COL23A1, ADAM12, MTREX, ZBED8L, SAMD4A, HNRNPH1, CCDC7, CRYBG2, BIN3, PTTG1, TRMT10C, C4orf46, VNN2, ANKDD1A, NRBF2, SST, PTH, CEP135, COL12A1, CMSS1, THAP1, GPBP1, HTR1F, FAT1, CPNE3, RO60, SLC35A1, TP53INP1, RAB2A, TTC29, UBXN2B, NXPE3, FAM53B, SNX20, PPARG, DPPA5, SELENOK, ZNF292, PARP9, CEP170, CEP97, HAP1, ACTR8, GRAMD2B, KIF4B, UBE2J1, SNX22, GMFB, CPSF4, GSDMC, PSTK, IFNLR1, ASB17, POLR2K, SETD9, EPC1, SEMA5B, HMX3, MED23, TRAPPC9, CHD9, TRABD2B, FBLN2, MEGF10, MRPS25, PTK2, SLC18B1, GPN2, FAM184B, AKAP7, SMURF1, PSIP1, NDUFB9, AP3M2, COX6C, IL7, RUNX3, PSMA1, DDHD1, ATP6V1B2, GABRR1, SLC6A3, AMPH, SFN, GADL1, UROS, PDE4D, MAGOH, EPB41L2, UBXN11, ROBO2, PTPRK, ELMO1, EFNA5, MAP3K1, LRRC17, SDR16C5, ANXA4, SOX6, AJUBA, SH3GL2, SLC25A24, TMEM244, ACTBL2, FAF1, LDLRAP1, PLD5, ARHGAP18, CCDC127, NOD2, HMGN2, ZMYM6, SRP72, ELAVL4, IMPA1, VPS13B, SNX14, USP3, ADGRL4, TMEM71, COLEC11, CEMIP2, LSM6, TNFRSF10D, TIMP4, OSTF1, ZBED11, ZDHHC11, IL31RA, ZNF827, ANKRD46, TNFRSF10C, ARMS2, CCNE2, USP33, MYOM3, CNBD1, TAMM41, DLGAP5, GDF6, FNTA, FBXL22, SLC6A19, TENT4B, GJB4, PLK2, ETAA1, C9orf85, SLC5A3, REST, SPP2, CHCHD4, WNT5A, DEPDC1B, HACD2, WDR5B, SLC51B, NDST3, CCDC171, FAM185A, POU4F2, FOXG1, ABCE1, RASL12, WNT7A, SI, NKD1, TRPM3, ZSCAN25, SGCD, EAF2, ASAH1, THUMPD2, SPAG1, PSD3, CLK4, TTC39B, ATP5PO, ZRANB1, BMP4, EGR3, TATDN1, PPP3R1, GIPC2, CGRRF1, CHMP7, MASP1, IL22RA1, IMPG2, PNRC1, ARG1, COX7C, NIPAL2, CSNK1G1, GKN1, BUD31, PSMC2, ANAPC10, CHML, CYFIP2, C5orf63, AGO2, ADO, UQCRB, IDI1, RABGGTB, LNP1, KTI12, GJC3, STYX, SENP7, ACTR10, NDUFS6, ZHX2, ALKAL2, NIPAL3, RBMS3, BEND5, OAT, PAG1, CNR1, N4BP1, MEIS1, TMEM39A, PRRC1, PHC2, DNAJC2, FBXO40, PTGFR, OSR2, CYP2R1, L3MBTL3, RHCE, PIF1, PROKR1, NECTIN1, OTOL1, CATSPERE, PLAG1, CYRIB, INPP5D, CYP7A1, ARHGAP25, MAN1C1, LAMA4, ABRAXAS2, FBXO43, FKBP10, ACADSB, FYN, HAPLN1, CLPX, RAF1, NPS, AKR1C1, MARCKS, PHYKPL, GBE1, ENPP3, BRI3, HESX1, ARPC1A, ADIPOQ, GABRA4, DOCK1, PTPRE, LRIF1, CD109, CCDC66, MRPL22, KMO, AGBL4, DHX32, PLEKHA1, QDPR, EDIL3, PHAX, BOD1L1, AHSG, CALCA, SLC6A6, CDC20B, FAM229B, TMEM184C, PTDSS1, SMIM11, HNRNPAB, TRAM1L1, GRM6

Column: 41467_2024_45445_MOESM4_ESM.xlsx-Supplementary_Data_12-Unnamed_3
Genes (6): CEPT1, C8orf76, NDUFB9, TATDN1, ZHX1, DRAM2
